Paper: PMC10078136
Gene lists read by software from the paper's tables and supplementary files (Rummagene). Names were converted to human gene symbols, whatever the organism studied; row order is not kept.

Column: KEPI_18_2199373.nxml--Gene
Caption: conducted for two stages of the study. The meta-analysis resulted in 23 DMSs (FDR<0.05; **Table 1**)  Meta-analysis results of differential methylation sites of severe acne in stage I and stage IIPDGFDLOC105375130ARHGEF10PARP8LOC105373358MUC8IL1R1SH2D6NAV1LOC158434LOC171391MAPKAPK2WNT9AKCNT2LINC02777LOC105376607
Genes (10): ARHGEF10 IL1R1 KCNT2 MAPKAPK2 MUC8 NAV1 PARP8 PDGFD SH2D6 WNT9A
